Paper: PMC6102659
Source: Rummagene, which extracts columns of genes from supplementary tables. Genes are given as human symbols even where the study used another organism, and not in the table's order.

Column: mmr-18-03-3123.nxml--Enzyme
Caption: and TIMPs activity in endometriotic lesions and uterine endometrium from healthy control [summarized in **Table VI**]  Alterations in level of MMP's/TIMP's in ectopic lesion in relation to control endometrium.aMMP-1MMP-2MMP-3MMP-9MMP-27MT1-MMPTIMP-1TIMP-2TIMP-3
Genes (17): MMP10, MMP12, MMP13, MMP14, MMP15, MMP16, MMP17, MMP2, MMP20, MMP24, MMP26, MMP27, MMP28, MMP3, MMP7, MMP8, MMP9

Column: mmr-18-03-3123.nxml--Unnamed_0
Genes (14): MMP10, MMP12, MMP14, MMP15, MMP16, MMP2, MMP26, MMP3, MMP7, MMP8, MMP9, TIMP1, TIMP3, TIMP4

Column: mmr-18-03-3123.nxml--MMP-no
Genes (7): MMP14, MMP2, MMP27, MMP3, MMP9, TIMP1, TIMP3
